Source: Rummagene, which extracts columns of genes from supplementary tables. Genes are given as human symbols even where the study used another organism, and not in the table's order.

Genes (1086): AADAT ABCB1 ABCC11 ABCG1 ABHD12B ABI3BP ABLIM1 ABTB1 ACAT1 ACE ACER1 ACP5 ACSBG1 ACSS3 ACTA2 ADAMTS12 ADAMTS5 ADAMTS8 ADARB1 ADCY4 ADGRD1 ADGRF5 ADGRG2 ADGRG3 ADGRL4 ADRA1A ADRB1 AGFG2 AGPS AGR2 AGRN AGT AKAP19 ALDH1A1 ALDOC ALLC ALOX15B AMH AMOT AMPD2 ANGPT2 ANGPTL1 ANGPTL5 ANGPTL7 ANK3 ANKDD1A ANKRD1 ANO1 ANO5 ANOS1 ANTXR1 AOC3 APBB2 APCDD1 APLNR APLP2 APOA1 APOD APOLD1 APP AQP1 AR AREG ARHGAP22 ARHGAP28 ARHGEF16 ARHGEF4 ARL9 ARSG ARSL ARX ASAP3 ASPG ASPRV1 ASTN2 ATOH8 ATP1A2 ATP8A1 ATP8B1 AUTS2 B3GALT1 B3GNT2 BAALC BACC1 BAIAP2L1 BCAM BCAR3 BCAS4 BCHE BDKRB2 BHLHE41 BIRC3 BMAL2 BMP6 BMX BOC BRIP1 BRSK2 BST1 BTBD19 BTC BTNL9 C10orf71 C11orf96 C1GALT1C1L C1orf115 C1orf216 C22orf23 C2CD4A C5AR1 C7 CA14 CA3 CACNA1D CACNA1H CADM3 CAPN9 CAV1 CAV2 CBX2 CCDC126 CCDC141 CCDC146 CCDC150 CCDC158 CCDC24 CCDC3 CCDC33 CCDC40 CCDC51 CCKBR CCNI2 CCSER1 CD101 CD177 CD19 CD24 CD248 CD40 CDA CDC25A CDCA7 CDCP1 CDH1 CDH13 CDH23 CDH6 CDH8 CDKN2A CDS1 CEBPA CEBPD CECR2 CELSR1 CEMIP2 CFAP47 CFI CGNL1 CHGB CHMP4C CHRM1 CHRNA3 CHRNA4 CHRNB4 CHST2 CHST4 CHSY1 CILK1 CILP CILP2 CIROP CLCN2 CLDN1 CLDN2 CLDN5 CLEC14A CLEC5A CLEC9A CLN3 CLSTN1 CLTCL1 CNN2 CNTN4 COBL COCH COL18A1 COL26A1 COL27A1 COL2A1 COL7A1 COL8A2 COL9A2 COL9A3 CORO2A CPLX1 CPM CPS1 CPT1C CPXM2 CREB5 CRHBP CRYGN CSDC2 CSRNP1 CTDSPL CTNNA3 CTSF CXADR CXXC4 CYB5R2 CYFIP2 CYP26B1 CYP2E1 CYP2S1 CYP2W1 CYP4Z1 CYS1 CYSLTR1 CYYR1 DAAM2 DAB1 DACT1 DACT3 DAO DAPL1 DARS2 DBP DCDC2C DDIT4 DENND2A DENND2D DGKD DGKI DHRS2 DIPK2B DIRAS1 DIRAS2 DLEU7 DLG2 DLGAP2 DLK2 DMC1 DMTN DNAAF11 DNAJC22 DNAJC6 DNPH1 DOCK9 DOK2 DONSON DPF3 DSG1 DSG2 DUSP10 DUSP2 DUSP23 DUSP5 DYSF EBF1 EBF3 ECM1 ECSCR EDIL3 EFCC1 EFNB2 EFS EGFLAM EGLN3 EGR3 EHD3 EIF4E3 ELMOD1 ELN ELOVL6 ELOVL7 ENO1 ENPEP ENPP3 ENTREP2 EPAS1 EPHA3 EPHX3 ERO1A ESAM ESRRG ESYT3 ETS1 EVA1C EVC EYS F2R F2RL3 F5 FAAH2 FABP7 FAM131B FAM162B FAM180A FAM180B FAM181B FAM20A FAM222B FAM53A FANCE FAT3 FAT4 FBLN1 FCER1A FCGBP FCGR3B FCN1 FEZ1 FGF13 FGF17 FGF7 FHAD1 FHDC1 FHIT FHL1 FHL2 FHOD3 FIGNL2 FKBP1B FKBP5 FLNC FLT1 FLT4 FOLH1 FOSL2 FOXD3 FOXE3 FOXG1 FOXL2 FOXL2NB FXYD7 GABRA3 GABRB2 GABRD GABRG3 GAL GALNT15 GALNT16 GARIN5A GAS2 GATA3 GCNT2 GCNT3 GCOM1 GDA GFOD1 GFRA1 GFRA2 GGT5 GJB6 GLI1 GLIS2 GLP2R GLT1D1 GLUD2 GNAL GNG12 GP5 GPBAR1 GPC4 GPC6 GPM6A GPNMB GPR139 GPR143 GPR83 GPR84 GPRC5A GRAP2 GRB10 GREM2 GRHL1 GRIA1 GRIA3 GRIK1 GRIN2A GRIN2B GRP GSTM3 GSTM5 GUCY1A2 H3C10 H4C8 HACD1 HAMP HAPLN1 HBA1 HBA2 HBB HCAR1 HCN1 HDAC9 HEY1 HHEX HIF3A HIGD1B HIP1R HIVEP3 HMCN2 HMGA2 HMGCLL1 HOOK1 HOPX HOXB2 HOXD9 HP HS6ST2 HSPA12A HSPA12B HUNK HYAL1 ICAM3 ID4 IGDCC4 IGF2BP2 IGFBP4 IGFBP5 IGFL2 IGSF21 IGSF5 IGSF9 IGSF9B IL10 IL12A IL2RA IL3RA IL7R INHBB INHBE INMT INSR IP6K3 IQCJ-SCHIP1 IQSEC3 IRF8 IRX5 ISLR2 ITGA10 ITGA2B ITGA8 ITGAM ITGB4 ITM2C ITPKA ITPR1 IZUMO1R JAG2 JAK2 JAKMIP2 JCHAIN JPH3 KCNA5 KCNE1 KCNE4 KCNF1 KCNG2 KCNH5 KCNJ13 KCNK1 KCNK2 KCNK6 KCNV1 KCP KIAA1210 KIAA1549 KIF16B KIF1A KIF3C KISS1R KLF4 KLHDC7A KLHDC8A KLHL13 KLHL14 KLHL21 KLHL29 KLHL30 KLHL38 KLK1 KLK10 KLK11 KLK8 KLKB1 KLRG2 KRT14 KRT17 KRT18 KRT31 KRT8 KSR2 LAMC2 LBX1 LDHD LDLRAD2 LDLRAP1 LEPR LGR4 LGR6 LHCGR LHFPL2 LHFPL4 LILRB3 LIME1 LINGO1 LMCD1 LMNTD1 LMNTD2 LMTK3 LOC102723475 LOX LPAR5 LPCAT1 LPL LRATD1 LRCH1 LRP2 LRP8 LRRC17 LRRC75A LRRC8C LTF LY6H LYPD5 LYPD6B LYVE1 MACROD2 MAD2L1 MAFF MAGIX MAMLD1 MAMSTR MAOA MAOB MAP1B MAP3K6 MAPK4 MARK1 MARVELD2 MARVELD3 MASP1 MATCAP2 MATN2 MB21D2 MBP MCAM MDK MEDAG MEST MET MFAP5 MFGE8 MIDN MINAR1 MLLT11 MLPH MME MMP11 MMP15 MMP9 MN1 MNDA MNMIP1 MPC2 MPPED2 MRAP MREG MRO MTARC1 MTARC2 MTMR7 MUC4 MXRA8 MYB MYBL2 MYBPC2 MYH10 MYH11 MYLK MYLK4 MYMK MYMX MYO1E MYO3A MYO5C MYOCD MYOZ1 MYOZ3 NAALAD2 NANOS1 NAV1 NAV3 NCALD NCDN NCR3LG1 NEB NEBL NEFH NEFL NELL1 NET1 NFIA NFIX NHSL1 NIPAL3 NKD1 NKD2 NLGN3 NLRP12 NME9 NMNAT1 NNAT NOSTRIN NOTCH4 NOX4 NPHP4 NPM2 NPPC NPW NPY2R NR1D1 NR2C1 NR2F2 NR3C1 NR3C2 NR4A1 NRCAM NRG1 NRG3 NRGN NRK NRXN2 NSUN7 NTN1 NTNG1 NTSR1 NUP210 NWD1 NXN NXPH2 NXPH4 OCIAD2 OCLN OLAH OLFM2 OLFML1 OPTN OR51E1 OSBP2 OSBPL10 OTOG OTOR OTX1 P2RX5 P2RY14 P3H2 PALLD PALMD PANK1 PAPPA PAQR5 PARD3B PAX2 PAX5 PAX6 PBK PBX4 PCDH1 PCDH11X PCDH19 PCDH7 PCDHB10 PCDHB11 PCDHB3 PCDHB9 PCDHGA8 PCLAF PCLO PCSK1 PCSK2 PDE10A PDE1A PDE1C PDE3A PDE3B PDE4D PDE4DIP PDE6A PDE7B PDGFA PDGFRL PDIA5 PDK4 PDLIM2 PDZK1IP1 PDZRN4 PEAK1 PEAR1 PER3 PF4 PFKP PGM1 PGRMC1 PHACTR3 PHF24 PHKA1 PHLDA1 PHOX2A PI16 PI3 PID1 PIEZO2 PIK3CG PIK3R1 PIP5K1B PIPOX PLA2G7 PLAC9 PLAT PLAU PLD5 PLEKHD1 PLN PLPP3 PLPP4 PLPP7 PLPPR4 PLS1 PLSCR4 PLTP PLVAP PLXDC1 PM20D2 PMEPA1 PODN PODNL1 PODXL PODXL2 POTEA POU3F3 PPARG PPBP PPFIBP2 PPP1R16B PPP1R9A PPP2R2B PPP2R2C PPTC7 PRDM16 PRKAG2 PRKCD PRKD1 PRKG2 PRODH PROKR1 PROM1 PRPH PRR29 PRRT1 PRRT1B PRRT2 PRRX1 PRSS8 PRX PRXL2A PSTPIP1 PTAFR PTCH2 PTGDR PTPN20 PTPRB PTPRH PTPRK PUSL1 PWWP2B PXDN PYGL QRFPR RAB17 RAB27B RAB31 RAB38 RAB42 RADIL RALGPS2 RAMP1 RAMP2 RAMP3 RAPGEF5 RARB RARG RASGRP4 RASL10A RASL10B RASSF2 RASSF9 RAVER2 RBFOX3 RBM20 RBP1 RBP4 RCN3 REC8 REPS2 RGCC RGS6 RHBDL3 RHOBTB3 RHOJ RHPN2 RIMKLA RNF125 RNF144B RNF182 ROBO1 ROBO3 ROR1 RPL22L1 RPRM RSPH9 RSPO3 RUBCNL RUNX1 RUNX1T1 RUNX2 RYR2 S100A12 S100A16 S100A8 S100A9 S100P S1PR1 S1PR3 S1PR4 SALL4 SAMD12 SAMD5 SASH1 SATL1 SCG5 SCGN SCTR SCUBE2 SCUBE3 SDR16C5 SEL1L2 SEL1L3 SELE SEMA3A SEMA3B SEMA3D SEMA3G SEMA4B SEMA6A SEMA6B SEMA6D SEPTIN8 SERPINB10 SERPIND1 SERPINE1 SERPINF1 SERTAD2 SERTAD4 SESN3 SETBP1 SEZ6L SEZ6L2 SFRP2 SFRP4 SGPP2 SH3BP4 SH3PXD2A SHISA8 SHISAL1 SHOX2 SHROOM2 SHROOM3 SIAE SIAH3 SIGLEC15 SIPA1L2 SLBP SLC10A1 SLC12A1 SLC13A3 SLC13A4 SLC14A2 SLC16A12 SLC16A14 SLC16A6 SLC17A7 SLC19A2 SLC1A4 SLC22A17 SLC22A2 SLC22A23 SLC22A31 SLC22A6 SLC22A8 SLC24A3 SLC26A2 SLC29A1 SLC29A4 SLC2A4 SLC30A10 SLC34A2 SLC38A8 SLC39A8 SLC3A2 SLC43A3 SLC44A3 SLC44A5 SLC52A3 SLC5A5 SLC6A13 SLC6A6 SLC7A11 SLC7A2 SLC9A1 SLC9A2 SLC9B2 SLCO3A1 SLCO5A1 SLFN13 SMIM17 SMOC2 SMOX SMPDL3B SMTNL2 SNRPG SNTB2 SORCS1 SORCS2 SORCS3 SORL1 SOWAHA SP6 SPC24 SPHK1 SPN SPOCK2 SPOPL SPRY1 SPTBN2 SPTLC3 SRGAP2 SRPX SRPX2 SSTR2 ST6GALNAC1 ST6GALNAC2 ST8SIA1 ST8SIA6 STAP2 STARD4 STC2 STEAP1 STEAP2 STK17A STPG1 STRA6 STXBP6 SUCNR1 SULT1B1 SULT1C2 SULT1E1 SUSD3 SUSD4 SV2A SYBU SYT1 SYT15 SYTL2 SYTL4 TAF7L TAFA5 TAGAP TAGLN2 TAL1 TBC1D2 TBC1D8 TBX2 TC2N TCN2 TDRD6 TDRP TENT5A TENT5C TESC TEX15 TEX36 TFPI TGFA TGFB3 TGM5 TH THAP3 THBD THSD7B TIE1 TIMP4 TIPARP TLE2 TLL1 TLX1 TM4SF18 TMC6 TMDD1 TMEM100 TMEM119 TMEM121B TMEM150C TMEM200B TMEM200C TMEM205 TMEM240 TMEM255A TMEM26 TMEM37 TMEM38B TMEM53 TMEM59L TMEM88 TMOD1 TMOD2 TMSB10 TMTC2 TMTC4 TNNT1 TP53I11 TP63 TPD52 TRIM2 TRIM36 TRIM67 TRPC4 TRPM3 TRPM6 TRPS1 TRPV6 TSLP TSPAN12 TSPAN13 TSPAN14 TSPAN7 TUBB1 TXLNA UBQLNL UCHL1 UCN UPK1B UPP2 URB1 USP6 VAV3 VENTX VIT VMO1 VSIG2 VWF WDR86 WFDC2 WIPI1 WNT16 WNT4 WNT6 XAF1 XIRP1 XKR5 YPEL2 ZBTB46 ZBTB7C ZC2HC1C ZDHHC23 ZFP69B ZNF114 ZNF232 ZNF385B ZNF467 ZNF521 ZNF684 ZSWIM5 ZWINT
Column: Table_2.xlsx-NF2-1_vs_NF2-2_deg_all-Significant_DE_genes_in_NF2-1_vs_NF2-2_sub-groups_of_meningioma
Caption: (lncRNA) FOXD3-AS1 was also significantly increased in NF2-2 meningiomas compared to NF2-1 tumors ( **Supplemental File 2**)  Click here for additional data file

Genes (1086): AADAT ABCB1 ABCC11 ABCG1 ABHD12B ABI3BP ABLIM1 ABTB1 ACAT1 ACE ACER1 ACP5 ACSBG1 ACSS3 ACTA2 ADAMTS12 ADAMTS5 ADAMTS8 ADARB1 ADCY4 ADGRD1 ADGRF5 ADGRG2 ADGRG3 ADGRL4 ADRA1A ADRB1 AGFG2 AGPS AGR2 AGRN AGT AKAP19 ALDH1A1 ALDOC ALLC ALOX15B AMH AMOT AMPD2 ANGPT2 ANGPTL1 ANGPTL5 ANGPTL7 ANK3 ANKDD1A ANKRD1 ANO1 ANO5 ANOS1 ANTXR1 AOC3 APBB2 APCDD1 APLNR APLP2 APOA1 APOD APOLD1 APP AQP1 AR AREG ARHGAP22 ARHGAP28 ARHGEF16 ARHGEF4 ARL9 ARSG ARSL ARX ASAP3 ASPG ASPRV1 ASTN2 ATOH8 ATP1A2 ATP8A1 ATP8B1 AUTS2 B3GALT1 B3GNT2 BAALC BACC1 BAIAP2L1 BCAM BCAR3 BCAS4 BCHE BDKRB2 BHLHE41 BIRC3 BMAL2 BMP6 BMX BOC BRIP1 BRSK2 BST1 BTBD19 BTC BTNL9 C10orf71 C11orf96 C1GALT1C1L C1orf115 C1orf216 C22orf23 C2CD4A C5AR1 C7 CA14 CA3 CACNA1D CACNA1H CADM3 CAPN9 CAV1 CAV2 CBX2 CCDC126 CCDC141 CCDC146 CCDC150 CCDC158 CCDC24 CCDC3 CCDC33 CCDC40 CCDC51 CCKBR CCNI2 CCSER1 CD101 CD177 CD19 CD24 CD248 CD40 CDA CDC25A CDCA7 CDCP1 CDH1 CDH13 CDH23 CDH6 CDH8 CDKN2A CDS1 CEBPA CEBPD CECR2 CELSR1 CEMIP2 CFAP47 CFI CGNL1 CHGB CHMP4C CHRM1 CHRNA3 CHRNA4 CHRNB4 CHST2 CHST4 CHSY1 CILK1 CILP CILP2 CIROP CLCN2 CLDN1 CLDN2 CLDN5 CLEC14A CLEC5A CLEC9A CLN3 CLSTN1 CLTCL1 CNN2 CNTN4 COBL COCH COL18A1 COL26A1 COL27A1 COL2A1 COL7A1 COL8A2 COL9A2 COL9A3 CORO2A CPLX1 CPM CPS1 CPT1C CPXM2 CREB5 CRHBP CRYGN CSDC2 CSRNP1 CTDSPL CTNNA3 CTSF CXADR CXXC4 CYB5R2 CYFIP2 CYP26B1 CYP2E1 CYP2S1 CYP2W1 CYP4Z1 CYS1 CYSLTR1 CYYR1 DAAM2 DAB1 DACT1 DACT3 DAO DAPL1 DARS2 DBP DCDC2C DDIT4 DENND2A DENND2D DGKD DGKI DHRS2 DIPK2B DIRAS1 DIRAS2 DLEU7 DLG2 DLGAP2 DLK2 DMC1 DMTN DNAAF11 DNAJC22 DNAJC6 DNPH1 DOCK9 DOK2 DONSON DPF3 DSG1 DSG2 DUSP10 DUSP2 DUSP23 DUSP5 DYSF EBF1 EBF3 ECM1 ECSCR EDIL3 EFCC1 EFNB2 EFS EGFLAM EGLN3 EGR3 EHD3 EIF4E3 ELMOD1 ELN ELOVL6 ELOVL7 ENO1 ENPEP ENPP3 ENTREP2 EPAS1 EPHA3 EPHX3 ERO1A ESAM ESRRG ESYT3 ETS1 EVA1C EVC EYS F2R F2RL3 F5 FAAH2 FABP7 FAM131B FAM162B FAM180A FAM180B FAM181B FAM20A FAM222B FAM53A FANCE FAT3 FAT4 FBLN1 FCER1A FCGBP FCGR3B FCN1 FEZ1 FGF13 FGF17 FGF7 FHAD1 FHDC1 FHIT FHL1 FHL2 FHOD3 FIGNL2 FKBP1B FKBP5 FLNC FLT1 FLT4 FOLH1 FOSL2 FOXD3 FOXE3 FOXG1 FOXL2 FOXL2NB FXYD7 GABRA3 GABRB2 GABRD GABRG3 GAL GALNT15 GALNT16 GARIN5A GAS2 GATA3 GCNT2 GCNT3 GCOM1 GDA GFOD1 GFRA1 GFRA2 GGT5 GJB6 GLI1 GLIS2 GLP2R GLT1D1 GLUD2 GNAL GNG12 GP5 GPBAR1 GPC4 GPC6 GPM6A GPNMB GPR139 GPR143 GPR83 GPR84 GPRC5A GRAP2 GRB10 GREM2 GRHL1 GRIA1 GRIA3 GRIK1 GRIN2A GRIN2B GRP GSTM3 GSTM5 GUCY1A2 H3C10 H4C8 HACD1 HAMP HAPLN1 HBA1 HBA2 HBB HCAR1 HCN1 HDAC9 HEY1 HHEX HIF3A HIGD1B HIP1R HIVEP3 HMCN2 HMGA2 HMGCLL1 HOOK1 HOPX HOXB2 HOXD9 HP HS6ST2 HSPA12A HSPA12B HUNK HYAL1 ICAM3 ID4 IGDCC4 IGF2BP2 IGFBP4 IGFBP5 IGFL2 IGSF21 IGSF5 IGSF9 IGSF9B IL10 IL12A IL2RA IL3RA IL7R INHBB INHBE INMT INSR IP6K3 IQCJ-SCHIP1 IQSEC3 IRF8 IRX5 ISLR2 ITGA10 ITGA2B ITGA8 ITGAM ITGB4 ITM2C ITPKA ITPR1 IZUMO1R JAG2 JAK2 JAKMIP2 JCHAIN JPH3 KCNA5 KCNE1 KCNE4 KCNF1 KCNG2 KCNH5 KCNJ13 KCNK1 KCNK2 KCNK6 KCNV1 KCP KIAA1210 KIAA1549 KIF16B KIF1A KIF3C KISS1R KLF4 KLHDC7A KLHDC8A KLHL13 KLHL14 KLHL21 KLHL29 KLHL30 KLHL38 KLK1 KLK10 KLK11 KLK8 KLKB1 KLRG2 KRT14 KRT17 KRT18 KRT31 KRT8 KSR2 LAMC2 LBX1 LDHD LDLRAD2 LDLRAP1 LEPR LGR4 LGR6 LHCGR LHFPL2 LHFPL4 LILRB3 LIME1 LINGO1 LMCD1 LMNTD1 LMNTD2 LMTK3 LOC102723475 LOX LPAR5 LPCAT1 LPL LRATD1 LRCH1 LRP2 LRP8 LRRC17 LRRC75A LRRC8C LTF LY6H LYPD5 LYPD6B LYVE1 MACROD2 MAD2L1 MAFF MAGIX MAMLD1 MAMSTR MAOA MAOB MAP1B MAP3K6 MAPK4 MARK1 MARVELD2 MARVELD3 MASP1 MATCAP2 MATN2 MB21D2 MBP MCAM MDK MEDAG MEST MET MFAP5 MFGE8 MIDN MINAR1 MLLT11 MLPH MME MMP11 MMP15 MMP9 MN1 MNDA MNMIP1 MPC2 MPPED2 MRAP MREG MRO MT-CO3 MT-ND1 MT-ND2 MT-ND3 MTMR7 MUC4 MXRA8 MYB MYBL2 MYBPC2 MYH10 MYH11 MYLK MYLK4 MYMK MYMX MYO1E MYO3A MYO5C MYOCD MYOZ1 MYOZ3 NAALAD2 NANOS1 NAV1 NAV3 NCALD NCDN NCR3LG1 NEB NEBL NEFH NEFL NELL1 NET1 NFIA NFIX NHSL1 NIPAL3 NKD1 NKD2 NLGN3 NLRP12 NME9 NMNAT1 NNAT NOSTRIN NOTCH4 NOX4 NPHP4 NPM2 NPPC NPW NPY2R NR1D1 NR2C1 NR2F2 NR3C1 NR3C2 NR4A1 NRCAM NRG1 NRG3 NRGN NRK NRXN2 NSUN7 NTN1 NTNG1 NTSR1 NUP210 NWD1 NXN NXPH2 NXPH4 OCIAD2 OCLN OLAH OLFM2 OLFML1 OPTN OR51E1 OSBP2 OSBPL10 OTOG OTOR OTX1 P2RX5 P2RY14 P3H2 PALLD PALM2AKAP2 PALMD PANK1 PAPPA PAQR5 PARD3B PAX2 PAX5 PAX6 PBK PBX4 PCDH1 PCDH11X PCDH19 PCDH7 PCDHB10 PCDHB11 PCDHB3 PCDHB9 PCDHGA8 PCLAF PCLO PCSK1 PCSK2 PDE10A PDE1A PDE1C PDE3A PDE3B PDE4D PDE4DIP PDE6A PDE7B PDGFA PDGFRL PDIA5 PDK4 PDLIM2 PDZK1IP1 PDZRN4 PEAK1 PEAR1 PER3 PF4 PFKP PGM1 PGRMC1 PHACTR3 PHF24 PHKA1 PHLDA1 PHOX2A PI16 PI3 PID1 PIEZO2 PIK3CG PIK3R1 PIP5K1B PIPOX PLA2G7 PLAC9 PLAT PLAU PLD5 PLEKHD1 PLN PLPP3 PLPP4 PLPP7 PLPPR4 PLS1 PLSCR4 PLTP PLVAP PLXDC1 PM20D2 PMEPA1 PODN PODNL1 PODXL PODXL2 POTEA POU3F3 PPARG PPBP PPFIBP2 PPP1R16B PPP1R9A PPP2R2B PPP2R2C PPTC7 PRDM16 PRKAG2 PRKCD PRKD1 PRKG2 PROKR1 PROM1 PRPH PRR29 PRRT1 PRRT1B PRRT2 PRRX1 PRSS8 PRX PRXL2A PSTPIP1 PTAFR PTCH2 PTGDR PTPN20 PTPRB PTPRH PTPRK PUSL1 PWWP2B PXDN PYGL QRFPR RAB17 RAB27B RAB31 RAB38 RAB42 RADIL RALGPS2 RAMP1 RAMP2 RAMP3 RAPGEF5 RARB RARG RASGRP4 RASL10A RASL10B RASSF2 RASSF9 RAVER2 RBFOX3 RBM20 RBP1 RBP4 RCN3 REC8 REPS2 RGCC RGS6 RHBDL3 RHOBTB3 RHOJ RHPN2 RIMKLA RNF125 RNF144B RNF182 ROBO1 ROBO3 ROR1 RPL22L1 RPRM RSPH9 RSPO3 RUBCNL RUNX1 RUNX1T1 RUNX2 RYR2 S100A12 S100A16 S100A8 S100A9 S100P S1PR1 S1PR3 S1PR4 SALL4 SAMD12 SAMD5 SASH1 SATL1 SCG5 SCGN SCTR SCUBE2 SCUBE3 SDR16C5 SEL1L2 SEL1L3 SELE SEMA3A SEMA3B SEMA3D SEMA3G SEMA4B SEMA6A SEMA6B SEMA6D SERPINB10 SERPIND1 SERPINE1 SERPINF1 SERTAD2 SERTAD4 SESN3 SETBP1 SEZ6L SEZ6L2 SFRP2 SFRP4 SGPP2 SH3BP4 SH3PXD2A SHISA8 SHISAL1 SHOX2 SHROOM2 SHROOM3 SIAE SIAH3 SIGLEC15 SIPA1L2 SLBP SLC10A1 SLC12A1 SLC13A3 SLC13A4 SLC14A2 SLC16A12 SLC16A14 SLC16A6 SLC17A7 SLC19A2 SLC1A4 SLC22A17 SLC22A2 SLC22A23 SLC22A31 SLC22A6 SLC22A8 SLC24A3 SLC26A2 SLC29A1 SLC29A4 SLC2A4 SLC30A10 SLC34A2 SLC38A8 SLC39A8 SLC3A2 SLC43A3 SLC44A3 SLC44A5 SLC52A3 SLC5A5 SLC6A13 SLC6A6 SLC7A11 SLC7A2 SLC9A1 SLC9A2 SLC9B2 SLCO3A1 SLCO5A1 SLFN13 SMIM17 SMOC2 SMOX SMPDL3B SMTNL2 SNRPG SNTB2 SORCS1 SORCS2 SORCS3 SORL1 SOWAHA SP6 SPC24 SPHK1 SPN SPOCK2 SPOPL SPRY1 SPTBN2 SPTLC3 SRGAP2 SRPX SRPX2 SSTR2 ST6GALNAC1 ST6GALNAC2 ST8SIA1 ST8SIA6 STAP2 STARD4 STC2 STEAP1 STEAP2 STK17A STPG1 STRA6 STXBP6 SUCNR1 SULT1B1 SULT1C2 SULT1E1 SUSD3 SUSD4 SV2A SYBU SYT1 SYT15 SYTL2 SYTL4 TAF7L TAFA5 TAGAP TAGLN2 TAL1 TBC1D2 TBC1D8 TBX2 TC2N TCN2 TDRD6 TDRP TENT5A TENT5C TESC TEX15 TEX36 TFPI TGFA TGFB3 TGM5 TH THAP3 THBD THSD7B TIE1 TIMP4 TIPARP TLE2 TLL1 TLX1 TM4SF18 TMC6 TMEM100 TMEM119 TMEM121B TMEM150C TMEM200B TMEM200C TMEM205 TMEM240 TMEM255A TMEM26 TMEM37 TMEM38B TMEM53 TMEM59L TMEM88 TMOD1 TMOD2 TMSB10 TMTC2 TMTC4 TNNT1 TP53I11 TP63 TPD52 TRIM2 TRIM36 TRIM67 TRPC4 TRPM3 TRPM6 TRPS1 TRPV6 TSLP TSPAN12 TSPAN13 TSPAN14 TSPAN7 TUBB1 TXLNA UBQLNL UCHL1 UCN UPK1B UPP2 URB1 USP6 VAV3 VENTX VIT VMO1 VSIG2 VWF WDR86 WFDC2 WIPI1 WNT16 WNT4 WNT6 XAF1 XIRP1 XKR5 YPEL2 ZBTB46 ZBTB7C ZC2HC1C ZDHHC23 ZFP69B ZNF114 ZNF232 ZNF385B ZNF467 ZNF521 ZNF684 ZSWIM5 ZWINT
Column: Table_2.xlsx-NF2-1_vs_NF2-2_deg_all-Unnamed_4
Caption: (lncRNA) FOXD3-AS1 was also significantly increased in NF2-2 meningiomas compared to NF2-1 tumors ( **Supplemental File 2**)  Click here for additional data file

Genes (1801): A2ML1 A4GALT AACS ABCA5 ABCB1 ABCC1 ABCC9 ABCD2 ABCG4 ABHD3 ABI3BP ABLIM2 ABRACL ABTB1 ACKR3 ACKR4 ACSM3 ACTC1 ACTR3C ACYP1 ADAM19 ADAM28 ADAM9 ADAMTS6 ADAMTS7 ADAP1 ADARB2 ADCY2 ADCY3 ADCY5 ADCY7 ADCYAP1R1 ADGRA3 ADGRB1 ADGRF1 ADRA2B ADRB2 ADTRP AEBP1 AFF2 AGFG2 AGL AGMO AGRN AGTR1 AHSP AJM1 AJUBA AK5 AKAP14 AKAP5 AKNAD1 AKR1B10 ALDH1A3 ALDH3B2 ALDH7A1 ALOX15 ALOX5AP ALPL AMH AMOTL2 ANGPTL7 ANK2 ANKRD34B ANKRD35 ANKRD54 ANKRD62 ANKRD63 ANO2 ANPEP ANTXR2 ANXA13 AOAH AP1M2 APBB2 APCDD1 APOBEC3C APOBEC3D APOL1 APOL4 AQP1 AQP10 AQP3 ARHGAP11A ARHGAP20 ARHGAP29 ARHGAP30 ARHGAP44 ARHGDIG ARHGEF16 ARHGEF19 ARHGEF3 ARHGEF40 ARL5A ARMH1 ARNT2 ARRDC5 ARSA ARSK ARVCF ASAP3 ASCL2 ASIC1 ASIP ASPG ASPHD1 ASPHD2 ASPM ASPN ASRGL1 ASS1 ASTN2 ATAD3B ATAD3C ATF3 ATP10B ATP13A4 ATP1A1 ATP2B2 ATP6V1E1 ATP6V1G2 ATP8A1 ATP8B4 ATRNL1 AVPI1 B3GALT2 B3GAT1 B3GNT6 B4GALNT3 B4GALT1 B4GALT2 BAIAP2 BAIAP2L2 BARX1 BASP1 BATF2 BBLN BCAT1 BCL2 BCL7A BCO2 BCR BDKRB1 BDKRB2 BEAN1 BEX2 BEX5 BHLHE40 BHMT2 BICC1 BICDL1 BICDL2 BIN2 BIRC5 BMAL2 BMPER BNIPL BOC BPGM BSPRY BST1 BTC BUB1 C12orf42 C12orf75 C14orf132 C14orf39 C19orf33 C19orf38 C1GALT1 C1QA C1QB C1QC C1QTNF12 C1QTNF4 C1QTNF7 C1orf116 C1orf226 C2 C22orf15 C22orf23 C2CD4C C3AR1 C4A C4B C5 C5orf58 C6orf132 C6orf163 CA10 CA13 CA3 CA4 CA8 CABYR CACNA2D1 CACNB4 CACNG4 CALHM5 CALHM6 CALML5 CAMK2D CAPG CAPN6 CARD10 CARD11 CARD9 CARNS1 CASZ1 CATSPERG CBARP CBFA2T3 CBX7 CBY1 CCDC126 CCDC136 CCDC146 CCDC148 CCDC150 CCDC170 CCDC183 CCDC184 CCDC24 CCDC68 CCDC69 CCDC81 CCDC9B CCK CCKAR CCL26 CCL28 CCN4 CCN5 CCNB2 CCNB3 CCR1 CCR10 CCR2 CCR5 CCR9 CD14 CD180 CD1E CD200 CD207 CD24 CD247 CD300C CD300E CD300LF CD302 CD33 CD37 CD3D CD44 CD5 CD53 CD74 CD84 CD86 CD8B2 CD96 CDC42 CDC42BPG CDC50B CDCA2 CDCA7 CDH10 CDH11 CDH4 CDH6 CDHR5 CDK1 CDK14 CDK5R2 CDK6 CDKL1 CDKN2C CDKN2D CDON CDS1 CDYL2 CEACAM1 CEACAM21 CEACAM5 CEACAM6 CEBPA CEBPB CENPA CENPP CEP152 CERCAM CERS1 CES3 CES4A CFAP161 CFAP46 CFB CFH CFTR CGN CGNL1 CHADL CHD5 CHD7 CHEK2 CHIT1 CHODL CHRM1 CHRNB3 CHST4 CHSY3 CIITA CIT CITED4 CKAP2L CKB CKMT1A CKMT1B CLCN1 CLDN11 CLDN4 CLDN7 CLEC10A CLEC17A CLEC2B CLEC3B CLEC4A CLEC7A CLEC9A CLIC2 CLIC3 CLIC6 CLMN CLNK CLSTN3 CMKLR1 CNFN CNN2 CNNM1 CNR1 CNTN2 COBL COL15A1 COL17A1 COL1A2 COL23A1 COL26A1 COL28A1 COL3A1 COL4A6 COL5A3 COL6A3 COLEC12 COLGALT2 COMP CORO6 COX4I2 COX6B2 COXFA4L3 CPA4 CPAMD8 CPNE6 CPZ CRABP2 CRB3 CREB3L1 CRIM1 CRIP1 CRIP2 CRISPLD1 CRYBG1 CRYM CSDC2 CSF1R CSF2RA CSF2RB CSPG4 CSRNP1 CTDSPL CTHRC1 CTNND2 CTSE CTSG CTSV CTSW CTXND1 CUBN CX3CR1 CXCL10 CXCL11 CXCL12 CXCL16 CXCR3 CYB5R3 CYBB CYGB CYP17A1 CYP26A1 CYP26C1 CYP2J2 CYP3A4 CYP3A5 CYP3A7 CYP4B1 CYP4F12 CYP4F3 CYSLTR2 CYTH4 DAB2 DAO DBNDD1 DBNDD2 DBX2 DCAF12L2 DCC DCHS1 DDIAS DDIT4L DDR1 DDX25 DEFB1 DEGS2 DEPDC7 DESI1 DEXI DGAT2 DGCR2 DGCR6L DGKG DHCR24 DHRS1 DHRS2 DHRS3 DIAPH3 DIPK1B DIRAS3 DISP2 DKK2 DLGAP1 DLGAP5 DMBX1 DMD DNAAF1 DNAAF3 DNAI4 DNAL4 DNASE1L3 DNER DNM1 DOCK10 DOCK2 DOCK8 DPF3 DPP4 DPP6 DRAXIN DRC1 DRC12 DRD2 DRG1 DSC3 DSCAML1 DSE DTNA DTX4 DUSP14 DUSP18 DUSP5 EBF1 EBF4 EBI3 ECE1 ECEL1 ECM1 EDN2 EDNRA EEF1A2 EFCAB6 EFNA2 EGF EHD1 EHF EIF4EBP3 ELAPOR2 ELF3 ELOVL2 EMB EMID1 EMILIN2 EMILIN3 EML5 EML6 EMP3 ENAM ENO2 ENPP5 ENTPD1 ENTPD2 EPCAM EPCIP EPGN EPHA7 EPHB1 EPOP EPS8L1 ERBB3 ERICH5 ERP27 ESM1 ESPN ESR2 ESRP1 ESRP2 ETNK2 ETV7 EVI2B EVPL EYA1 EYA2 EZR F10 F11R F2RL2 F7 FAAH2 FABP3 FAM110B FAM124A FAM156A FAM167B FAM171A2 FAM181B FAM20A FAM241B FAM3D FAM47E FAM78A FAM91A1 FANCE FAP FAT2 FAT4 FAXC FBLN2 FBLN5 FBP1 FBXL7 FBXO32 FCER1A FCER1G FCGR1A FCGR2B FCGR3A FFAR4 FGD2 FGD6 FGF1 FGF10 FGF13 FGF17 FGF7 FGR FHDC1 FIBIN FIGNL2 FKBP1B FLI1 FLRT2 FMO1 FMO2 FOSL2 FOXD4 FOXD4L1 FOXI2 FOXL2 FOXN2 FOXO6 FOXP2 FOXQ1 FOXS1 FPR3 FRAS1 FREM1 FRMD4A FRMD6 FRMPD4 FRZB FSCN2 FST FSTL4 FUT3 FUT9 FXYD2 FXYD6 FYB1 FZD10 FZD4 FZD8 FZD9 G0S2 GABBR2 GABRG1 GADL1 GALE GALNT10 GALNT12 GALNT9 GALNTL6 GAPT GAREM2 GAS1 GASK1A GATA1 GATA6 GBP5 GBP6 GBX1 GBX2 GCAT GCGR GCNT3 GDF7 GFAP GFPT2 GFRA3 GGA1 GGH GGTA1 GHR GIPC2 GJA3 GJC1 GJC2 GJD2 GLI1 GLP1R GLT1D1 GNA15 GNAZ GNB1L GOLGA8K GPAT2 GPBAR1 GPC3 GPD1 GPER1 GPM6A GPR132 GPR141 GPR153 GPR174 GPR34 GPR37L1 GPR4 GPR65 GPR68 GPR82 GPR83 GPR84 GPRC5A GPRC6A GPRIN3 GPSM2 GPX3 GPX8 GRB10 GRB7 GRHL1 GRHL2 GRHL3 GRID2 GRIK3 GRIN2C GRIP2 GRM1 GSAP GSDMB GSDMC GSN GSTO2 GSTT2B GUCY1A1 GXYLT1 GZMA GZMM H2BC12 H2BC15 H4C9 HACD2 HACD4 HAPLN2 HAS1 HAS3 HAVCR2 HCK HCN1 HCN2 HDAC11 HECW2 HERC6 HES5 HES6 HHATL HHIPL2 HK1 HK2 HLA-DMA HLA-DMB HLA-DOA HLA-DPA1 HLA-DPB1 HLA-DRA HLA-F HMGA2 HMGCS2 HMSD HOXA13 HOXB13 HOXC4 HOXC8 HOXC9 HPCA HPDL HPS5 HRH1 HROB HS2ST1 HS3ST1 HS6ST2 HS6ST3 HSCB HSD11B1L HSD17B14 HSF2BP HSPA1A HSPA1B HSPA2 HSPB1 HTR2B HTR3A ICAM5 ID1 ID2 ID3 IER2 IFI27 IFITM3 IGF2 IGFBP1 IGFBP6 IGFL4 IGSF10 IGSF3 IGSF5 IGSF6 IGSF9 IKZF1 IL10RA IL12RB1 IL18R1 IL1A IL20RB IL2RB IL33 IL33R IL36RN IL4I1 IL6 IL7 ILDR1 ILDR2 IMPG2 INF2 INHA INMT INSIG1 INSRR INSYN1 IPPK IQCK IRF4 IRF5 IRF6 IRF8 IRS1 ISG20 ITGA2B ITGA4 ITGA5 ITGA7 ITGA8 ITGAL ITGAM ITGAX ITGB2 ITGBL1 ITIH3 ITM2A ITPKA ITPKC ITPR2 ITPR3 ITPRID2 ITPRIPL1 IVL IZUMO4 JAML JOSD1 JPH1 JPH3 JRK JUN KBTBD8 KCNC3 KCNG2 KCNIP1 KCNIP4 KCNJ4 KCNJ5 KCNJ8 KCNK1 KCNK13 KCNK3 KCNMB1 KCNMB3 KCNN4 KCNQ4 KCNT2 KCP KCTD1 KCTD17 KDF1 KDM1B KDM4D KERA KIAA0319 KIAA1210 KIAA1614 KIAA2012 KIF11 KIF12 KIF1A KIF20B KIF21A KIF23 KIF26A KIF4A KIF5A KLC3 KLF14 KLF2 KLF4 KLHL2 KLHL29 KLK7 KLK8 KMO KRT10 KRT16 KRT19 KRT40 KRT6A KRT6B KRT7 KRT77 KRT8 KRT80 KRTAP13-4 L3MBTL3 LAD1 LAIR1 LAMA1 LAMA2 LAMA3 LAMB3 LAMP5 LARGE1 LAT2 LCK LCN2 LCP1 LDLRAD2 LGALS2 LGALS9 LGI3 LGI4 LGR4 LGR6 LHX6 LIF LILRA1 LILRA2 LILRB1 LILRB2 LILRB4 LIN7A LINC02798 LINGO2 LIPH LLGL2 LMCD1 LMO4 LMTK3 LMX1A LONRF2 LORICRIN LOX LOXL2 LPAR3 LRCH1 LRIG3 LRP12 LRP5 LRP6 LRP8 LRRC25 LRRC31 LRRC4 LRRC7 LRRC73 LRRC74A LRRC8C LRRIQ4 LRRN3 LRRTM3 LSAMP LSP1 LSR LST1 LTB4R LTBP2 LTBP4 LY6E LY6G6C LY6H LY86 LYN LYPD1 LYPD2 LYPD3 LYPD6B LYZ MACROD2 MAD2L1 MAEL MAFF MAGEL2 MAGI3 MAL2 MAMDC2 MAML2 MAP1LC3A MAP1LC3C MAP2K6 MAP3K20 MAP3K21 MAP3K6 MAP4K1 MAPK10 MAPK12 MAPK13 MAPK15 MAPK8IP2 MARCHF1 MARCHF2 MARCKS MARVELD2 MASP1 MATCAP1 MATCAP2 MATN3 MB21D2 MC5R MCAT MCOLN3 MCUB ME1 MECOM MED15 MEFV MEI4 MEST METTL24 MFAP4 MGP MGST1 MICALL1 MID1 MIDN MINDY4 MISP3 MKI67 MKNK1 MKNK2 MKRN2OS MKX MLPH MME MMEL1 MMP13 MMP16 MMP9 MMRN1 MN1 MNDA MOB3B MOB3C MORC4 MORN3 MORN5 MPEG1 MPIG6B MPL MPPED1 MPZL3 MRLN MS4A8 MSLN MSR1 MST1R MT1E MT1X MT2A MTCL1 MTHFD2 MTMR3 MTUS2 MUC1 MUC21 MUC3A MUC4 MUCL3 MYBPH MYEOV MYH10 MYH14 MYL2 MYL5 MYLK3 MYMX MYO10 MYO1D MYO3A MYO5A MYOM2 MYOZ1 MYOZ3 MYRF NAALAD2 NAT2 NBN NCALD NCAM2 NCAPH2 NCCRP1 NCKAP1L NCS1 NEBL NECAB1 NECAB2 NECTIN4 NEGR1 NET1 NF2 NFE2 NFIL3 NHLH2 NHSL3 NID1 NID2 NKAIN1 NKD1 NKG7 NMT2 NMU NOD2 NOL12 NOS1 NOTUM NOVA2 NOXA1 NPAS3 NPM2 NPNT NPR1 NPR2 NPR3 NPTX1 NPW NPY NPY1R NR1D1 NR4A1 NR4A2 NR4A3 NRAP NRGN NSG1 NT5E NTF4 NTN3 NTNG2 NTS NTSR1 NUAK1 NUAK2 NUDT14 NUDT4 NUPR1 NUTM2G NXN NXNL2 NXPH2 NYAP1 ODAD2 OGDHL OLFM2 OLFM4 OLFML1 OLFML2B OLFML3 OMD OPRD1 OPRL1 OR2I1 OR2W3 OSBP2 OSBPL6 OSCAR OSGIN1 OSGIN2 OVOL2 P2RX5 P2RX6 P2RY12 P2RY13 P2RY14 PACSIN2 PAFAH1B3 PAG1 PAK4 PALLD PALMD PAM PAMR1 PANK1 PAOX PAPLN PAPPA PAQR8 PARD6A PAX2 PCDH18 PCDH9 PCDHB15 PCDHGA1 PCDHGA4 PCDHGB2 PCED1B PCGF5 PCK2 PCOLCE2 PCSK9 PCYT1B PDCD1LG2 PDE10A PDE1C PDE4A PDE5A PDGFRB PDGFRL PDK3 PDZD7 PDZK1IP1 PEAK1 PEG10 PEX11A PEX5L PGCKA1 PGD PGF PGLYRP3 PGLYRP4 PGR PHACTR2 PHACTR3 PHEX PHF19 PHYHD1 PHYHIP PHYHIPL PIANP PICK1 PID1 PIERCE2 PIK3AP1 PIK3CD PIK3CG PIK3R3 PIK3R5 PILRA PIM1 PISD PITPNB PITPNM3 PITX1 PKP1 PLA2G2A PLA2G4A PLA2G6 PLAAT5 PLAC8 PLAG1 PLAGL1 PLAU PLCB1 PLCB2 PLCG2 PLD4 PLEK PLEKHA4 PLEKHA7 PLEKHG1 PLEKHG4B PLEKHH2 PLK1 PLPPR1 PLPPR4 PLS1 PLXDC1 PMAIP1 PMM1 PODNL1 POF1B POLR2F POMC POPDC3 POU2F2 POU3F2 POU6F2 PPARGC1A PPEF1 PPFIA2 PPFIBP2 PPL PPM1E PPM1H PPP1R12B PPP1R14A PPP1R14C PPP1R1A PPP1R3F PRAG1 PRAM1 PRDX1 PRDX4 PRICKLE1 PRIMA1 PRKAA2 PRKCZ PRKD1 PRKG2 PRKX PRMT8 PRND PROB1 PROC PROKR1 PROM1 PROM2 PRR11 PRR15L PRR18 PRR35 PRRG3 PRRG4 PRRT1 PRSS22 PRSS23 PRSS27 PRSS35 PRTG PSD PSD3 PSD4 PSTPIP1 PTAFR PTCH1 PTGER2 PTHLH PTN PTPN14 PTPN22 PTPRC PTPRF PTPRH PTPRT PVRIG PWWP3B PYGB QPCT QRFP QRFPR RAB11FIP3 RAB11FIP4 RAB25 RAB27B RAB30 RAB33A RAB36 RAB39A RAB3B RAB40B RAC3 RALYL RANBP3L RAP1GAP RAPGEFL1 RAPH1 RARB RARRES1 RASGEF1A RASGEF1B RASGRF1 RASGRP4 RASL10A RBKS RBM20 RBM24 RBPMS2 RBX1 RCAN2 RCN3 RCSD1 REC8 REELD1 RELL2 RETREG1 RFESD RFTN1 RFX8 RGCC RGS16 RGS5 RGS6 RGS8 RHBDD3 RHBDL2 RHOB RHOBTB3 RHOH RHOV RHPN1 RHPN2 RIMKLA RIMS2 RIPOR2 RNASE6 RND2 RND3 RNF125 RNF150 RNF207 RNF24 ROM1 ROPN1L RP1 RP1L1 RPGRIP1 RPL22L1 RPS19BP1 RPS28 RPS6KA2 RPS6KL1 RRAD RSPH1 RSPH14 RSPH4A RSPH9 RTN4R RTN4RL2 RUBCNL RUNDC3A RUNDC3B RUNX2 S100A14 S100P SACK1B SACK1E SAMD11 SAMD14 SAMHD1 SASH1 SASH3 SATB2 SBSPON SCAI SCEL SCG2 SCGB3A1 SCML2 SCN11A SCN1B SCN7A SCN8A SCNN1A SCNN1B SCRG1 SCUBE2 SDC1 SDCBP SEC14L2 SEC14L5 SEC14L6 SECTM1 SELENOM SELENOO SEMA4A SEMA4G SEMA6C SEMA6D SERPINA1 SERPINB10 SERPINB2 SERPINB8 SERPINI1 SERTAD1 SFI1 SFMBT2 SFN SFRP2 SFRP4 SFTA2 SGCA SGCE SGSM1 SH2D4A SH3BGRL2 SH3BGRL3 SH3RF2 SH3TC2 SHC3 SHC4 SHISAL1 SHISAL2B SHOX2 SHROOM3 SIGLEC9 SIK1 SIMC1 SLAMF1 SLAMF6 SLC10A1 SLC12A1 SLC12A5 SLC12A8 SLC13A3 SLC13A4 SLC16A12 SLC16A7 SLC16A8 SLC16A9 SLC17A8 SLC19A3 SLC1A2 SLC1A3 SLC22A31 SLC22A8 SLC23A1 SLC24A3 SLC25A17 SLC25A18 SLC26A7 SLC27A3 SLC27A6 SLC29A1 SLC2A11 SLC2A12 SLC2A3 SLC35E4 SLC35G1 SLC37A2 SLC38A5 SLC38A8 SLC44A3 SLC44A4 SLC47A2 SLC4A10 SLC4A2 SLC4A3 SLC51A SLC5A10 SLC5A2 SLC6A20 SLC6A9 SLC7A10 SLC7A14 SLC7A8 SLC8A1 SLC9A1 SLC9A2 SLC9C2 SLCO2A1 SLCO2B1 SLCO3A1 SLCO4C1 SLCO5A1 SLFN12L SLIT1 SLITRK4 SLPI SMAGP SMC4 SMDT1 SMIM3 SMIM35 SMOX SMPDL3B SMTN SNCA SNRPD3 SNTG2 SNX20 SNX22 SNX7 SOAT2 SOSTDC1 SOX5 SOX9 SP140 SPACA3 SPEG SPINT1 SPINT2 SPMIP4 SPN SPNS3 SPON2 SPRN SPRR1A SPRR2F SPTB SPTLC3 SPTSSB SREBF2 SRSF12 SSC4D SSC5D SSTR1 SSTR4 SSX2IP ST6GAL1 ST6GALNAC1 ST6GALNAC2 ST8SIA1 STAG3 STAP2 STEAP2 STEAP4 STK26 STK32A STKLD1 STMN1 STOML3 STUM STX11 STX19 STYK1 SUCNR1 SULT1A2 SULT1C4 SULT4A1 SUSD3 SUSD4 SUSD5 SV2B SYCE2 SYCP2 SYK SYN2 SYN3 SYNDIG1L SYNE3 SYNM SYT14 SYT15 SYT15B SYT5 SYT7 SYTL1 SYTL3 TAC3 TACSTD2 TAGAP TAGLN TAMALIN TAS2R19 TAX1BP3 TBC1D10A TBC1D4 TBC1D9 TBX15 TBXAS1 TCEA3 TCEAL2 TCF7 TCN2 TENM3 TENM4 TENT5A TENT5B TESK2 TET1 TEX36 TF TFAP2C TFCP2L1 TFEC TGFBR3L THBS1 THBS4 THSD7B TIFAB TIGD1 TIGIT TIMP2 TIMP3 TIPE2 TIPE3 TJP3 TLE3 TLL1 TLL2 TLR1 TLR6 TLR7 TLR8 TLX1 TM4SF1 TMC5 TMC6 TMC8 TMCC2 TMEM119 TMEM125 TMEM144 TMEM151B TMEM154 TMEM164 TMEM184A TMEM184B TMEM191C TMEM233 TMEM238 TMEM271 TMEM53 TMEM54 TMEM59L TMEM61 TMEM92 TMEM97 TMIGD1 TMPRSS13 TMPRSS2 TMPRSS6 TMTC4 TNC TNFAIP6 TNFRSF11A TNFRSF19 TNN TNNC2 TNNI1 TNNI3 TNNT2 TNS3 TNS4 TOB2 TOM1 TOX TPD52L1 TPM1 TPM2 TPMT TPPP TPRG1L TPSB2 TPTE2 TPX2 TRABD2A TRAF3IP3 TRDN TRH TRIB3 TRIL TRIM17 TRIM29 TRIM58 TRIM9 TRIOBP TRIP13 TRMT44 TRMT9B TRMU TRNP1 TRPC3 TRPM2 TRPV6 TSGA10 TSKU TSPAN1 TSPOAP1 TSSK6 TST TSTD1 TTBK1 TTC22 TTC9 TTLL1 TTN TUBA4A TUBGCP6 TWIST1 TWIST2 TXNIP UAP1 UBASH3A UBE2QL1 UGT3A2 UNC13C UPK1B UPK2 USH1C USP2 USP54 VAMP1 VAMP5 VAMP8 VASH1 VAV1 VAX2 VCAM1 VEGFA VEGFC VIT VN1R1 VNN1 VPS50 VSIG2 VSIG4 VTN VWA3B VWA5A VWA5B2 VWA7 WASHC3 WBP2NL WDFY2 WDFY4 WDTC1 WFDC1 WFDC2 WLS WNK2 WNT10B WNT11 WNT2B WNT5A WNT6 WSCD1 WSCD2 WWC1 XG XPNPEP2 YWHAH ZBTB26 ZC2HC1C ZC3H12A ZC3HAV1L ZDHHC11B ZDHHC22 ZFHX2 ZFP92 ZFPM2 ZFR2 ZIC1 ZIC4 ZNF138 ZNF185 ZNF217 ZNF275 ZNF296 ZNF365 ZNF385A ZNF469 ZNF519 ZNF521 ZNF57 ZNF587B ZNF66
Column: Table_1.xlsx-NF2_vs_TRAF7_deg_all-Significant_DE_genes_in_NF2_vs_TRAF7_meningiomas
Caption: most common groups of meningiomas, we compared transcriptomes of NF2 and TRAF7 meningiomas ( **Supplemental File 1**)  Click here for additional data file

Paper: PMC10016690 (part 1 of 2)
